Paper: PMC8684544
Source: Rummagene, which extracts columns of genes from supplementary tables. Genes are given as human symbols even where the study used another organism, and not in the table's order.

Column: 13567_2021_1013_MOESM2_ESM.xlsx-Primer_sequences_efficiencies-List_of_primers_used_including_primer_sequences_amplicon_length_and_amplification_efficiency_by_tissue
Caption: qPCR analysis was carried out using the high-throughput platform BioMark (Fluidigm) using 19**2**  Additional file 2. Primer sequences and amplification efficiency. List of primers used, including primer sequences, amplicon length and amplification efficiency by tissue
Genes (62): ACTB, APOA1, B2M, BCL2, C3, C5, CASP1, CASP3, CASP8, CCL2, CCL4, CD14, CD163, CFH, CXCL10, CXCR2, FAS, FASLG, FOS, GAPDH, HPRT1, HSPA14, IFITM1, IFNA1, IFNG, IKBKB, IL10, IL12A, IL12B, IL15, IL18, IL1A, IL1R1, IL1RN, IRF1, IRF3, JAK1, JAK2, JUN, LTF, MCL1, MUC5AC, MYD88, NFKB1, NFKBIA, NLRP3, ORM1, PPIA, PTGS2, PTX3, RPL13A, SELL, STAT1, STAT2, TF, TLR1, TLR6, TNFRSF1A, TNFSF10, TP53, TREM1, YWHAZ

Column: 13567_2021_1013_MOESM7_ESM.xlsx-Blood_values-Pairwise_comparision_with_P_0_05
Caption: 2-fold, with subtle differences in the temporal dynamics depending on the challenge strain (Figures **7**)  Additional file 7. Gene expression in blood. Gene expression from blood samples, including means, standard deviations, and P-values
Genes (27): C3, CASP1, CCL4, CD14, CD163, HP, ICAM2, IFNA1, IKBKB, IL15, IL18, IL1B, IRF3, IRF7, JAK1, JAK2, MYD88, NFKB1, NFKBIA, SELL, SELP, STAT1, STAT2, TLR2, TLR4, TNF, TREM1

Column: 13567_2021_1013_MOESM5_ESM.xlsx-Tissue_values-Pairwise_comparision_with_P_0_05
Caption: node was generally less affected with fewer and smaller changes and only by the T1**5**  Additional file 5. Gene expression in tissues samples. Gene expression from tissues samples, including means, standard deviations, and P-values
Genes (64): APOA1, BCL2, C3, C5, CASP1, CASP3, CASP8, CCL2, CCL3, CCL4, CCL5, CD163, CFH, CRP, CXCL10, CXCL8, CXCR2, CXCR3, FAS, FASLG, FOS, HP, HSPA14, ICAM1, ICAM2, IFITM1, IFNA1, IFNG, IKBKB, IL10, IL12A, IL12B, IL18, IL1A, IL1B, IL1R1, IL1RN, IL6, IRF3, IRF7, ITIH4, JUN, LTF, MCL1, MYD88, NFKB1, NFKBIA, NLRP3, ORM1, PTGS2, PTX3, SELP, STAT1, STAT2, TF, TLR1, TLR2, TLR4, TLR6, TNF, TNFRSF1A, TNFSF10, TP53, VCAM1

Column: 13567_2021_1013_MOESM3_ESM.xlsx-Nasal_values-Pairwise_comparision_with_P_0_05
Caption: more genes consistently up-regulated by S10 at 4 h post-inoculation than by T15 (Figures **3**)  Additional file 3. Gene expression in nasal samples. Gene expression from nasal swabs samples, including means, standard deviations, and P-values
Genes (9): CCL3, CXCL10, IL1A, IL1RN, IRF1, MUC5AC, MYD88, NFKB1, TLR4
